Paper: PMC8922324
Source: Rummagene, which extracts columns of genes from supplementary tables. Genes are given as human symbols even where the study used another organism, and not in the table's order.

Column: CG-22-596.nxml--Unnamed_0
Caption: genes associated with all six diseases to investigate their associations with specific phenotypes using VEGAS-**2**  Potential pleiotropic genes identified by both metaCCA analysis and VEGAS2 analysis for six traitsPLCL2DAPCOG6ARID5BIRF5CCDC170SLC44A4CCR6UQCC2MAGI3DCLRE1BSYNGAP1AFF3RSBN1HLA-DOAHLA-DOBANKRD55TAP2C2
Genes (11): AFF3, ANKRD55, ARID5B, CCR6, DAP, DCLRE1B, HLA-DOA, MAGI3, RSBN1, SYNGAP1, UQCC2
